Source: Rummagene, which extracts columns of genes from supplementary tables. Genes are given as human symbols even where the study used another organism, and not in the table's order.

Genes (7): DUSP5, ETS2, GLRX, ICAM1, PLIN2, SAT1, TRIB1
Column: Table_7.xls-thistle2_hub_genes-Supplemental_Table_7_Hub_gene_list
Caption: Click here for additional data file

Genes (19): ARFIP1, CACUL1, CDC42SE2, CHUK, DDX18, DHX36, EAF1, ELK4, FBXW11, KCTD20, NAA30, ORC2, RAB21, RCHY1, TM9SF3, UBE2D3, UBE2W, YIPF6, YWHAG
Column: Table_7.xls-blue_hub_genes-Supplemental_Table_7_Hub_gene_list
Caption: Click here for additional data file

Genes (64): ABCG1, ABTB2, AMIGO2, ANGPTL4, APOL2, AQP3, B4GALT4, BDKRB2, CCDC71L, CD44, CEBPD, CFB, CLIP2, COXFA4L3, CPE, CTSL, CYSTM1, DAPK2, DHRS7, DUSP5, ETS2, ETV5, FBXO32, FOXO1, GLRX, GPRC5A, GPRIN3, GRAMD1A, HDAC5, HEXB, ICAM1, IER3, INSR, ITGB6, JMJD6, JUNB, KYNU, LIF, MAFF, MAOA, NFKBIA, NIM1K, NPAS2, OPTN, PLAUR, PLIN2, PNRC1, QPCT, RASGEF1A, RHOC, RHOV, S100P, SAT1, SHB, SIK1, SMAD3, SPIRE2, SPRY4, SRD5A3, ST6GALNAC2, TCIM, TIMP3, TP53INP2, TRIB1
Column: Table_7.xls-thistle2_all_nodes-fromNode
Caption: Click here for additional data file

Genes (64): AQP3, B4GALT4, BDKRB2, CCDC71L, CD44, CEBPD, CFB, CLIP2, COXFA4L3, CPE, CTSL, CYSTM1, DAPK2, DHRS7, DUSP5, ETS2, ETV5, FBXO32, FOXO1, GLRX, GPRC5A, GPRIN3, GRAMD1A, HDAC5, HEXB, HLA-C, ICAM1, IER3, INSR, ITGB6, JMJD6, JUNB, KYNU, LIF, MAFF, MAOA, NFKBIA, NIM1K, NPAS2, OPTN, PLAUR, PLIN2, PNRC1, QPCT, RASGEF1A, RHOC, RHOV, S100P, SAT1, SHB, SIK1, SMAD3, SPIRE2, SPRY4, SRD5A3, ST6GALNAC2, TCIM, TIMP3, TP53INP2, TRIB1, TSPAN3, TSPAN5, TUBA4A, WIPI1
Column: Table_7.xls-thistle2_all_nodes-toNode
Caption: Click here for additional data file

Genes (53): ABCG1, ABTB2, AMIGO2, ANGPTL4, APOL2, AQP3, B4GALT4, BDKRB2, CCDC71L, CD44, CEBPD, CLIP2, COXFA4L3, CPE, CTSL, CYSTM1, DAPK2, DHRS7, DUSP5, ETS2, ETV5, FBXO32, FOXO1, GLRX, GPRC5A, GPRIN3, GRAMD1A, HDAC5, HEXB, ICAM1, IER3, ITGB6, JMJD6, JUNB, KYNU, LIF, MAFF, NFKBIA, NIM1K, NPAS2, OPTN, PLAUR, PLIN2, PNRC1, RASGEF1A, RHOV, S100P, SAT1, SIK1, SMAD3, SPRY4, SRD5A3, TRIB1
Column: Table_7.xls-thistle2-0_035_filter_nodes-fromNode
Caption: Click here for additional data file

Genes (55): B4GALT4, BDKRB2, COXFA4L3, CPE, CTSL, CYSTM1, DHRS7, DUSP5, ETS2, ETV5, FBXO32, FOXO1, GLRX, GPRIN3, GRAMD1A, HDAC5, HEXB, ICAM1, IER3, INSR, ITGB6, JMJD6, JUNB, KYNU, LIF, MAFF, MAOA, NFKBIA, NIM1K, NPAS2, OPTN, PLAUR, PLIN2, PNRC1, QPCT, RASGEF1A, RHOC, RHOV, S100P, SAT1, SHB, SIK1, SMAD3, SPIRE2, SPRY4, SRD5A3, ST6GALNAC2, TCIM, TIMP3, TP53INP2, TRIB1, TSPAN3, TSPAN5, TUBA4A, WIPI1
Column: Table_7.xls-thistle2-0_035_filter_nodes-toNode
Caption: Click here for additional data file

Genes (21): A4GALT, AACS, AAK1, AARS1, AARS2, AARSD1, AASDH, AASDHPPT, ABCA1, ABCB10, ABCB6, ABCB7, ABCC1, ABCC2, ABCC3, ABCC4, ABCC5, ABCD3, ABCD4, ABCE1, ABCF1
Column: Table_7.xls-blue_all_nodes-fromNode
Caption: Click here for additional data file

Genes (194): AASDH, AASDHPPT, ACBD3, ACTR2, ADSS2, AHCYL2, AMD1, AMMECR1, AP5M1, API5, APOOL, ARFIP1, ARHGAP12, ARK2N, ARL5A, ARL5B, ARPP19, ASB7, ASCC3, ATL2, ATP2B1, ATP2C1, ATP6V0A2, ATP6V1A, AZIN1, BACH1, BIRC2, BLZF1, BROX, BRWD1, BTBD10, C11orf58, C5orf22, C6orf120, CACUL1, CAPZA2, CARNMT1, CASK, CBFB, CCNT1, CD164, CD46, CDC42SE2, CFL2, CGGBP1, CHSY1, CHUK, CHURC1, CLIC4, CLTC, CMTM6, CNOT6, CNST, COG3, COPS2, CPEB4, CPNE3, CREBL2, CRK, CUL2, CYB5R4, CYLD, DDX18, DDX50, DHX36, DIS3, DLAT, DR1, DSTYK, EIF2AK3, EIF4G2, ELK4, ENTPD7, ERLIN2, ETV3, EVI5, EXOC6B, EXOC8, FAF2, FAM89A, FBXO28, FBXO45, FEM1B, FKTN, FNDC3A, GALNT7, GCNT1, GMFB, GNG12, GNRH1, GOLT1B, GOSR1, GSKIP, GTF2E1, GTF2H3, HEATR5A, HERC4, HPS5, HS2ST1, HSPA13, IDE, IFNAR1, IMPA1, IMPACT, JKAMP, KBTBD8, KCTD20, KIAA1143, KLHL20, KLHL28, KLHL8, KPNA1, KPNA3, LEMD3, LIG4, LIMS1, LIN7C, LPGAT1, LRCH1, LYPLA1, MACIR, MAGT1, MBTPS2, MFAP3, MIF, MKLN1, MKRN2, MRPL19, MTMR6, MTMR9, MTX3, MYNN, NAA25, NAA30, NAA50, NANP, NAPG, NDFIP2, NIPA2, NSUN3, NUDT4B, NUS1, NXT2, ORC2, OSGIN2, OTULIN, PAFAH1B1, PANK3, PAPOLA, PCNP, PCYT1A, PDE12, PGBD4, PGGT1B, PHKA1, PLEKHF2, PPP1R15B, PPP3R1, PPTC7, PRKACB, PUS7L, QTRT2, RAB10, RAB14, RAB21, RANBP6, RCHY1, RINT1, RNF141, RPL21, SANBR, SDE2, SHLD2, SIKE1, SLC25A32, SLC30A6, SLC35B4, SLC38A9, SMIM13, SNAP23, SPCS3, SRPK1, STXBP3, TAF1B, TARBP1, TBC1D23, TICAM2, TM9SF3, TMEM167A, TMEM182, TMEM267, TMEM87A, TMX3, TOMM70
Column: Table_7.xls-blue-0_24_filter_nodes-fromNode
Caption: Click here for additional data file

Genes (199): ARK2N, CARNMT1, CD46, CGGBP1, CHUK, CLTC, COPS2, CRK, CRKL, CYB5R4, CYLD, DDX18, DDX6, DHX36, DLAT, DNAJC16, DNAJC3, EAF1, EIF4G2, ENTPD7, ERLIN2, ETNK1, ETV3, EVI5, EXOC6B, EXOC8, FAF2, FBXO28, FBXW11, FEM1B, FNDC3A, GALNT7, GCNT1, GMFB, GNG12, GOLT1B, GSKIP, GTF2H3, HACD2, HEATR5A, HERC4, HS2ST1, IDE, IMPA1, ISCA1, ITCH, JKAMP, KCTD20, KIF3B, KLHL18, KLHL2, KLHL8, KPNA3, LEMD3, LIPA, LPGAT1, LPIN2, LYPLA1, MAL2, MBOAT2, MBTPS2, MFAP3, MKLN1, MOSPD2, MTF1, MTMR6, MTMR9, MTX3, MYZAP, NAA25, NAA30, NAA50, NAPG, NCOA3, NIPAL1, NRIP1, NSF, NUFIP2, NUS1, NXT2, OGA, OPN3, PAFAH1B1, PANK3, PANX1, PAPOLA, PARG, PARP11, PAWR, PCNP, PCYT1A, PDE12, PDLIM5, PHKA1, PIK3CB, PIK3R3, PLEKHF2, POP1, PPP1R15B, PPP2R1B, PPP3R1, PPP4R2, PPTC7, PRKACB, PRRC1, PSD3, PTPRJ, RAB14, RAB18, RAB27B, RANBP6, RAP1B, RAP2A, RBBP5, RC3H1, REEP3, RGP1, RNASEL, RNF139, RNF141, RNFT1, RUFY2, SCRN1, SDE2, SEC23A, SEC62, SERINC1, SIKE1, SLC16A7, SLC25A46, SLC30A1, SLC30A6, SLC35B4, SLC38A9, SLC7A6, SMIM13, SOCS6, SOCS7, SOWAHC, SPAST, SPCS3, SRP72, SS18L1, STX12, STX17, STYX, SYNM, SYNRG, TARBP1, TBC1D12, TBC1D23, TBCEL, TBL1XR1, TC2N, TDG, TFRC, TICAM2, TMED5, TMEM123, TMEM167A, TMEM178B, TMEM245, TMX3, TOMM70, TRMT10A, TTC5, TTPAL, TWF1, UBE2D3, UBE2K, UBE2W, UBE3C, UBXN4, USO1, USP12, USP38, USP45, USP6NL, VAMP7, VCPIP1, VPS50, WASHC5, WWP1, XPO4, YIPF6, YME1L1, YWHAG, ZBTB43, ZBTB6, ZC3H12C, ZMPSTE24, ZNF12, ZNF146, ZNF281, ZNF460, ZNF562, ZNF770, ZXDB, ZYG11B
Column: Table_7.xls-blue-0_24_filter_nodes-toNode
Caption: Click here for additional data file

Paper: PMC8418118
